Paper: PMC10592471 (part 3 of 6)
Source: Rummagene, which extracts columns of genes from supplementary tables. Genes are given as human symbols even where the study used another organism, and not in the table's order.

Column: NIHMS1912771-supplement-7.xlsx-D-Enh_vs_AA-all_DE-D-Enh
Caption: enhancers were upregulated and downregulated, respectively, in AZA+atRA reprogrammed T-HEp3 (Figures 2F and S4F; **Table S6**)
Genes (712): AAAS, ABCB9, ABCD1, ABHD17B, ACD, ACO1, ACP6, ACSF3, ADAMTS12, ADAMTSL1, ADAT1, ADCK2, ADGRE5, ADPGK, AGK, AHDC1, AHRR, AJM1, AK1, AKAP1, ALDH1B1, ALDH3B1, ALG1, ALG10B, ALG14, AMACR, ANAPC15, ANAPC2, ANKMY2, ANKRD1, ANKRD26, ANKRD33B, ANKRD46, ANKS3, ANP32B, ANTKMT, ANTXR1, AOPEP, AP1B1, AP4M1, AP5S1, AP5Z1, APOLD1, APRT, ARFGEF3, ARHGEF17, ARL2BP, ARMC7, ASAH2B, ASAP3, ASB8, ASCC2, ASL, ATMIN, ATP5MC1, ATP5MC2, ATP5ME, ATP5MF, ATP5MG, ATP6V0D1, ATPAF2, AVEN, B3GLCT, B3GNT5, BAIAP2, BAZ1B, BCAR1, BCL9L, BICD1, BMP4, BOK, BRD3OS, BRIP1, BRMS1, BRPF3, BZW2, C11orf71, C19orf47, C1S, C1orf159, C21orf58, C2CD2L, CA9, CARD10, CARD19, CASP2, CAST, CASTOR1, CATSPER1, CAVIN1, CBFB, CCDC152, CCDC157, CCDC32, CCDC9B, CD58, CDC25A, CDC26, CDC45, CDCA3, CDH24, CDK10, CDK20, CDKN1B, CDKN2C, CENATAC, CENPN, CENPT, CEP78, CEP89, CES2, CFAP119, CFAP410, CFAP68, CFDP1, CFH, CHAC2, CHD4, CHKA, CHST12, CILK1, CKLF, CLCF1, CLDN15, CLSTN3, CLTCL1, CMC2, CNDP2, COBLL1, COL16A1, COL4A1, COL4A2, COL5A1, COL7A1, COMMD7, COMTD1, COPRS, COQ7, COTL1, COX14, COX19, COX4I1, COX7B, CPSF4, CREB3, CREB3L1, CREBZF, CRTC1, CSK, CSKMT, CTCF, CTDSPL, CTNNAL1, CTU2, CXADR, CXXC5, CYB561A3, CYB561D1, CYB5B, DAB2IP, DAGLA, DCAF12, DCTN3, DDX47, DDX51, DEF8, DENND1A, DERPC, DHODH, DIS3L, DISP1, DISP2, DNAAF3, DNAJC2, DNAJC22, DNAJC25, DNAL1, DNLZ, DPF1, DPH7, DRC8, DTNBP1, DUT, DYNC1LI2, DYNLT2B, DYRK1B, E2F4, EDC4, EDF1, EDIL3, EEF1AKMT1, EHD1, EID2B, EIF1AD, EIF3B, EIF5, ELAC1, ELF4, EMC8, EME1, EME2, EMP3, ENC1, ENKD1, EOLA1, EPHA2, EPHB6, EPHX1, EVI2B, EXOG, EXOSC3, F12, FABP5, FADS2, FADS3, FAM171A1, FAM20C, FAM219B, FAM222A, FAM3C, FANCA, FANCC, FAS, FAT4, FBXL14, FBXL15, FBXL17, FBXO43, FBXW5, FEN1, FGFRL1, FIZ1, FLG, FLNC, FNTB, FOXC1, FOXM1, FTSJ1, GADD45B, GAPDH, GAREM1, GARRE1, GATD3, GBA1, GBA2, GET4, GFER, GFOD2, GINS4, GKAP1, GLYR1, GMNN, GNB3, GPD2, GPM6A, GSE1, GSTCD, GTF2IRD2B, GUSB, GVQW3, H2AJ, H2AX, HAUS5, HIKESHI, HILPDA, HIRA, HKDC1, HMGN2, HMGXB3, HOXB6, HOXD3, HSBP1, HSPA1B, HSPG2, HYLS1, IFIT1, IFITM2, IKBKE, IL17RC, IL18BP, IL4R, INAFM2, INF2, ING3, INPP5E, INPP5J, INTS13, INTS14, INTS5, IPPK, IQCN, IRAK1, IRF1, ITFG2, ITGA3, ITGB3BP, JADE2, JMJD8, JRK, KANK2, KARS1, KCTD11, KEAP1, KIAA2013, KLF4, KLHDC4, KMT5C, KNSTRN, KRABD4, KRT18, KRT7, LACTB, LBHD1, LBX2, LCAT, LCTL, LDLRAP1, LEF1, LETM2, LFNG, LIFR, LIMK2, LINS1, LMNB1, LOXL1, LRPAP1, LRRC59, LSM5, LSR, LTBR, LUC7L, LYAR, LYSMD4, MAGEB17, MAGEF1, MAGOHB, MAMDC4, MAP3K1, MAP3K14, MATCAP1, MBD3, MBLAC2, MBTPS1, MC1R, MCC, MCCC2, MCM7, MCRIP2, MCRS1, MCTS1, MELK, MELTF, MESD, METTL26, MFAP3L, MGAT5B, MICA, MICB, MICOS10, MIEF2, MIF, MKKS, MKNK2, MLF2, MMAB, MOB3C, MRPL11, MRPL16, MRPL20, MRPL27, MRPL38, MRPL40, MRPL41, MRPL51, MRPL52, MRPL57, MRPL58, MRPS2, MRPS22, MRPS33, MRPS34, MRRF, MT1X, MTFP1, MTHFS, MVK, MYBL1, MYO5B, MYORG, MZF1, NAA16, NAA35, NAA40, NACC2, NAE1, NANS, NAV2, NCBP2AS2, NDOR1, NDUFA8, NDUFAF8, NDUFB10, NDUFB2, NDUFC1, NDUFV3, NEK6, NFATC3, NFIX, NHERF1, NHERF2, NLRX1, NNMT, NOL8, NOMO3, NR6A1, NRGN, NSMF, NT5C, NUBP1, OAS3, OBSL1, OIP5, OLFML2B, ORAI3, PALLD, PALS1, PARD6A, PARP16, PARP6, PAXX, PCGF5, PCLAF, PCNA, PDCD7, PDE2A, PDGFA, PDK2, PDSS1, PEX12, PGBD1, PGP, PGRMC1, PHAF1, PHF19, PHLDA2, PHLPP2, PHPT1, PIERCE1, PILRB, PIR, PKM, PKP3, PLEKHG4, PLEKHN1, PLK2, PLOD1, PLOD3, PLP2, PLXNB3, PMPCA, PNPO, POLD2, POLE3, POLR2J, POLR3B, POM121C, POP4, PORCN, POU3F2, PPARG, PPCDC, PPIA, PPIP5K1, PRAG1, PRICKLE1, PRKAR1B, PRKCA, PRMT7, PRPF4, PRR7, PSMD5, PSRC1, PTCH1, PTGES2, PTPMT1, PTS, PTTG1IP, QSOX2, RABIF, RABL6, RAD23B, RAD51C, RANBP10, RASSF4, RASSF5, RBM14, RBM3, RCC1L, RDH13, REX1BD, RFWD3, RFX7, RGP1, RGS20, RHOBTB3, RMDN3, RMI1, RNASEH2B, RNASEH2C, RNF166, RNF8, RPA3, RPGRIP1L, RPL13, RPL35, RPL7A, RPP25L, RPP40, RPS27L, RPS6KA1, RPS6KB1, RPS6KB2, RPUSD2, RRBP1, RRP15, RTL8C, RXRA, SAPCD2, SCAI, SCCPDH, SCRIB, SDSL, SEC11A, SEC14L1, SEMA3B, SEMA6B, SENP1, SEPTIN9, SERPINA1, SERPINB6, SETD9, SH3RF2, SH3TC2, SHB, SHMT1, SIGMAR1, SIVA1, SIX1, SKA2, SLC16A5, SLC25A15, SLC25A42, SLC2A11, SLC35E4, SLC37A2, SLC38A10, SLC39A3, SLC61A1, SLC7A6, SLC9A3, SLX4IP, SMAGP, SMARCB1, SNAPC4, SNX5, SOX9, SPA17, SPACA9, SPAG1, SPAG4, SPATA33, SPIN1, SPIRE2, SPOP, SREBF1, STEEP1, STK36, STK38, STRBP, STS, STX18, SUGP2, SULT1A3, SURF2, SUV39H1, SYDE1, SYNPO, SYT1, SYTL2, TAF1C, TARBP2, TARS1, TBC1D24, TBC1D3D, TCF25, TCHP, TELO2, TFAM, TGFB2, TGM2, THAP10, THAP7, THBS1, TICRR, TIGD1, TIMM8B, TIPIN, TK2, TKFC, TKT, TLCD4, TLE1, TLE4, TMEM106C, TMEM129, TMEM185A, TMEM192, TMEM203, TMEM208, TMEM218, TMEM63A, TMEM65, TNS2, TNS3, TOM1L2, TOMM40, TOR2A, TOR4A, TPI1, TPM1, TPRN, TRA2A, TRAF1, TRAF2, TRAPPC2L, TREX1, TRIB2, TRIOBP, TRMO, TRMT61A, TSLIG3C, TSPOAP1, TST, TTC12, TUBB3, TUG1, TXN, TXNL4B, TXNRD2, TZMP1, UACA, UBAC1, UBE2E3, UNC13D, UNC93B1, UNG, UPF3B, UQCC2, UQCC3, UQCC4, UQCR10, UQCRQ, USP10, USP38, USP5, UTP4, VAMP1, VAV2, VDR, WDR5, WDR76, XPA, XRCC3, YARS2, YDJC, YY2, ZBED3, ZBED8, ZBTB20, ZBTB26, ZBTB34, ZC3H18, ZDHHC7, ZGRF1, ZMIZ1, ZMYND19, ZNF114, ZNF175, ZNF180, ZNF189, ZNF248, ZNF276, ZNF30, ZNF365, ZNF384, ZNF391, ZNF480, ZNF500, ZNF544, ZNF580, ZNF599, ZNF618, ZNF703, ZNF768, ZNF771, ZNF787, ZNF789, ZNG1F, ZNRF1, ZSCAN20, ZSCAN31, ZSCAN9

Column: NIHMS1912771-supplement-7.xlsx-D-Enh_vs_AA-all_DE-Aza_atRA_DE
Caption: enhancers were upregulated and downregulated, respectively, in AZA+atRA reprogrammed T-HEp3 (Figures 2F and S4F; **Table S6**)
Genes (1941): AASDHPPT, ABCA1, ABCA13, ABCC2, ABCF1, ABHD10, ABHD14B, ABHD5, ABI2, ABI3BP, ABL2, ABRAXAS1, ACAA2, ACACA, ACAD11, ACADSB, ACADVL, ACAT1, ACAT2, ACBD3, ACER3, ACOT7, ACP1, ACP2, ACP7, ACSF2, ACSL1, ACSL3, ACSL4, ACSS2, ACTN1, ACTR2, ACTRT3, ACYP1, ADAM12, ADAM19, ADAMTS1, ADAMTS16, ADAMTS6, ADAP2, ADARB1, ADCY9, ADGRB2, ADI1, ADORA2B, ADPRS, ADTRP, AEBP2, AGAP2, AGPAT4, AHCTF1, AHCYL1, AHNAK, AHNAK2, AHR, AIM2, AKAP12, AKR1B1, AKR1C1, AKR1C3, AKR1E2, AKT3, ALDH1A3, ALDH4A1, ALDOA, ALDOC, ALOXE3, ALPK1, AMD1, AMDHD2, AMIGO1, AMIGO2, AMMECR1, AMMECR1L, AMOTL2, ANAPC13, ANGPT1, ANGPTL4, ANK3, ANKFY1, ANKH, ANKRD12, ANKRD27, ANKRD28, ANKRD34A, ANKRD36, ANKRD36C, ANKRD50, ANKRD54, ANKS6, ANLN, ANTXR2, ANXA1, ANXA10, ANXA2R, ANXA7, AOC2, AOC3, AP1S2, AP2A1, AP2M1, AP3D1, AP3M2, AP3S1, APBB2, APC, APEX2, APLP2, APOBEC3B, APPL1, ARB2A, ARC, ARCN1, AREG, AREL1, ARF4, ARFGAP1, ARFIP2, ARFRP1, ARG2, ARHGAP1, ARHGAP12, ARHGAP17, ARHGAP18, ARHGAP24, ARHGAP26, ARHGAP27, ARHGAP30, ARHGAP39, ARHGDIA, ARHGDIB, ARHGEF10, ARHGEF11, ARHGEF28, ARHGEF3, ARHGEF35, ARID5A, ARID5B, ARL1, ARL14EPL, ARL4A, ARL4C, ARL5B, ARMC6, ARMC9, ARMCX6, ARPC1A, ARPC1B, ARPC2, ARPC3, ARPC5, ARPIN, ARRB2, ARRDC4, ARTN, ASB1, ASF1B, ASGR1, ASIC1, ASNS, ATAD3B, ATF4, ATF5, ATF6, ATF6B, ATG12, ATG13, ATG16L1, ATG16L2, ATL2, ATOSB, ATP13A2, ATP1A3, ATP1B1, ATP2B1, ATP5MF-PTCD1, ATP5MJ, ATP6AP2, ATP6V0A1, ATP6V0D2, ATP6V1C1, ATP8B1, ATP9A, ATRIP, ATXN2L, AZI2, AZIN2, B4GALT4, B4GALT5, BAG1, BAG3, BAX, BBLN, BBS2, BBS9, BCAP29, BCAS4, BCDIN3D, BCL10, BCL2L13, BCL3, BCL7A, BCOR, BDH2, BDKRB1, BDP1, BEST3, BET1L, BHLHE40, BICDL1, BIK, BLOC1S3, BLTP3A, BMP1, BMP6, BMPER, BOD1, BOP1, BORCS5, BRCA1, BRD2, BRIX1, BRK1, BROX, BRSK1, BRWD3, BTBD1, BTBD6, BTG1, BTN3A1, BUD23, C10orf90, C11orf68, C12orf43, C12orf57, C18orf54, C1QTNF1, C1orf105, C1orf174, C1orf198, C1orf21, C3, C3orf52, C4orf46, C6orf58, CA11, CA5B, CAB39, CABP1, CAD, CALB2, CALD1, CALM1, CALR, CALU, CANX, CAPN5, CAPZA1, CARD8, CARS1, CARS2, CASP3, CAT, CBR4, CBX6, CC2D2A, CCAR1, CCDC138, CCDC14, CCDC142, CCDC18, CCDC186, CCDC30, CCDC69, CCDC71, CCDC71L, CCDC80, CCDC86, CCDC97, CCL20, CCL5, CCM2, CCN3, CCND3, CCNE1, CCNG1, CCNH, CCNI, CCZ1, CD109, CD163L1, CD274, CD37, CD46, CD47, CDA, CDC42EP2, CDC42EP3, CDC50A, CDK1, CDK5RAP1, CDKN2B, CDKN2D, CDR2L, CEBPA, CEBPG, CENPB, CENPM, CEP164, CEP19, CEP250, CEP44, CEP57, CEP85, CFAP251, CFAP44, CFAP58, CFL2, CHAMP1, CHCHD2, CHCHD6, CHD8, CHEK2, CHIC2, CHML, CHMP1B, CHMP5, CHMP7, CHP1, CHPF, CHST11, CHST3, CHST7, CHTF8, CIAO1, CIB1, CITED2, CKAP4, CKS2, CLCN7, CLDN14, CLDND1, CLIC4, CLINT1, CLIP4, CLMB, CLMN, CLPTM1L, CMC4, CMTR2, CNGA1, CNN2, CNN3, CNOT8, COA1, COA7, COA8, COG5, COG6, COG8, COL4A6, COL5A2, COL6A3, COMMD10, COPA, COPB2, COPG1, COPS6, COQ2, COQ8A, CORO1A, CORO1C, COX11, COX6B1, COX7A2, COX7A2L, COX7C, COX8A, CPEB2, CPED1, CPNE7, CPSF7, CPT1A, CPT1C, CRACD, CRBN, CREBBP, CREBRF, CRIM1, CRY2, CRYBG1, CSF3, CSGALNACT2, CSNK2A1, CSPP1, CSRNP1, CSRP1, CSRP2, CSTA, CTDSP1, CTH, CTHRC1, CTNNA1, CTNND1, CTNS, CTSB, CTSC, CTSD, CUEDC1, CWC25, CXCL2, CXCL3, CXCL5, CXCL8, CYB5R1, CYFIP1, CYP1B1, CYP4V2, CYP51A1, CYRIB, DAB2, DAG1, DAGLB, DAP, DCAF4, DCAF6, DCLK2, DCP2, DCTN4, DDI2, DDIT3, DDIT4, DDX20, DDX39A, DDX3X, DDX3Y, DDX5, DEGS1, DENND4C, DENND5B, DERA, DERL1, DESI1, DET1, DGCR8, DGKD, DHRS13, DHRS4, DHX30, DHX33, DHX34, DHX9, DIDO1, DIP2C, DLAT, DLC1, DLG1, DLG3, DLG4, DLGAP4, DMKN, DMXL1, DNAH10, DNAJB11, DNAJB5, DNAJC1, DNAJC16, DNAJC17, DNAJC21, DNAJC24, DNAJC30, DNAJC5, DNAJC6, DNM1L, DNTTIP2, DOCK11, DOCK4, DOCK5, DOCK9, DOLK, DOP1A, DPH1, DPM2, DPP3, DPYSL3, DRC9, DSEL, DST, DTNB, DUSP1, DUSP10, DUSP14, DUSP28, DUSP6, DYNC1I2, DYNC2H1, DYRK1A, DYRK3, DYRK4, DZIP3, E2F7, EAF2, EBNA1BP2, ECE1, ECH1, ECHDC1, ECI2, ECM1, EDA, EDRF1, EEF1B2, EEPD1, EFL1, EFNA4, EFNA5, EFNB1, EFNB2, EFR3A, EGFR, EGLN1, EGLN2, EGR3, EHBP1L1, EHF, EIF1, EIF1B, EIF2AK1, EIF2S2, EIF3H, EIF4A1, EIF4EBP1, EIF4EBP2, EIF4G1, ELAC2, ELP5, EMC2, EML5, EML6, ENKUR, ENOSF1, ENTPD4, ENTPD7, ENTR1, EP300, EPRS1, ERC1, ERF, ERG28, ERGIC1, ERLEC1, ERMP1, ERO1B, ERRFI1, ESF1, ESM1, ESRP1, ESYT2, ETFDH, ETS2, ETV5, ETV6, EVA1A, EVC, EWSR1, EXOC4, EXOSC4, EXOSC5, EXTL2, EXTL3, FADS1, FAM111B, FAM114A1, FAM131A, FAM149B1, FAM167A, FAM171B, FAM177A1, FAM20B, FAM234B, FAM241A, FAM50B, FAM53A, FAM53C, FAM86B1, FAM89B, FAP, FBXO11, FBXO22, FBXO30, FBXO32, FCHSD2, FCRLA, FCRLB, FDFT1, FDPS, FDX1, FDX2, FER, FGF2, FHIP1A, FHL2, FICD, FIG4, FILIP1, FJX1, FKBP10, FLCN, FLNB, FLOT1, FLRT2, FLYWCH2, FMN1, FMNL2, FNIP1, FNIP2, FOS, FOSL1, FOXC2, FOXD1, FOXO3, FOXP1, FOXQ1, FRMD6, FRRS1, FRYL, FSAF1, FTL, FUNDC2, FUT8, FXYD5, FYN, FZD2, FZD4, FZD7, FZD8, G3BP2, GAB2, GALNT11, GALNT12, GAR1, GAS2L3, GATA6, GBE1, GCDH, GCFC2, GCH1, GCLC, GCNT1, GDF15, GDI1, GDPD5, GEMIN4, GEN1, GFI1, GFPT1, GFUS, GHITM, GJA1, GJB2, GJC1, GK, GLCE, GM2A, GMIP, GNAO1, GNAS, GNG11, GNPDA1, GOLGA5, GOLGA7B, GOLT1B, GORASP2, GOSR2, GOT1, GPAM, GPATCH3, GPATCH4, GPN1, GPR107, GPR153, GPR161, GPR176, GPR3, GPR39, GPSM3, GPT2, GPX1, GRAMD1C, GRWD1, GSKIP, GSN, GSTO1, GTF2A1, GTF2E2, GTF3A, GTF3C3, GTPBP8, GUCY1A2, GXYLT2, GYS1, GZF1, H1-2, H2AC6, H2BC8, H4C14, H4C8, H4C9, HABP4, HACE1, HADHA, HADHB, HAPSTR1, HAS2, HAUS6, HBS1L, HCAR2, HCLS1, HCN2, HDDC3, HEATR1, HEBP1, HECW2, HELZ, HES1, HEXB, HGH1, HGSNAT, HIC1, HINT3, HIPK2, HIPK3, HIRIP3, HIVEP1, HJURP, HK2, HLTF, HLX, HMBOX1, HMGA1, HMGA2, HMGCR, HMGN4, HMMR, HMOX1, HMOX2, HNRNPM, HNRNPR, HNRNPU, HOXA1, HOXA3, HOXA4, HOXA5, HOXB9, HPS3, HPS6, HPSE, HRAS, HRC, HRH1, HS1BP3, HSD11B1, HSD17B7, HSDL2, HSPA1A, HSPA5, HTD2, HUS1, IDH1, IDH3B, IDI1, IDS, IER2, IER3IP1, IER5, IFI27, IFIT2, IFIT3, IFNGR2, IFRD2, IFT20, IFT56, IFT80, IGF2BP2, IGFBP3, IGFN1, IGSF8, IGSF9B, IL13RA1, IL1A, IL1B, IL20RB, IL23A, IL24, IL27RA, IL31RA, IL33, IL33R, IL6, IL6R, IL6ST, IL7, ILF2, ILRUN, IMMT, IMP3, IMPA1, INHBA, INHBE, INO80, INO80C, INSIG1, INSIG2, INSYN2B, INTS10, INTS4, INTS8, IP6K1, IPO4, IQCE, IRF2BPL, IRGQ, IRS2, ISCU, ISG20, ISM1, ITGA1, ITGA10, ITGA5, ITGA6, ITGB1, ITGBL1, ITM2C, ITPKA, ITPR1, ITPRID2, ITPRIP, ITPRIPL2, IVNS1ABP, JAGN1, JAK1, JAK2, JARID2, JAZF1, JMY, JTB, JUN, KANSL1, KAT6A, KCNMB4, KCNQ5, KCTD3, KDELR2, KDELR3, KDM2A, KDM6B, KDR, KDSR, KGD4, KHDC4, KHK, KIAA0513, KIAA0586, KIAA0753, KIAA1549L, KIAA1671, KIDINS220, KIF13A, KIF13B, KIF17, KIF21B, KIF3C, KIFC3, KIRREL1, KLC4, KLF10, KLF2, KLF5, KLF6, KLF7, KLHDC10, KLHL2, KLHL21, KLHL24, KLHL5, KLHL7, KMT2D, KPNB1, KRI1, KRT10, KRT33B, KRT34, KRT79, KRTAP2-3, KYAT1, L3MBTL2, LAMA4, LAMB1, LAMP1, LANCL1, LARP1, LARP6, LARS1, LAS1L, LAT, LATS1, LATS2, LCA5, LCMT1, LCN1, LCP1, LDAF1, LENG9, LEPROTL1, LGR4, LIMK1, LMAN1, LMLN, LMNA, LMO4, LONRF1, LOX, LOXL2, LPAR2, LPAR3, LPIN1, LPXN, LRATD2, LRIG1, LRP8, LRRC45, LRRC58, LRRC73, LRRC8E, LSM11, LSM12, LSM14B, LSS, LTA4H, LTBP1, LTBP3, LTBP4, LTV1, LUC7L2, LURAP1L, LYPLA1, LYSET, MACF1, MAD2L1BP, MAEA, MAGED1, MAGED2, MAMLD1, MANF, MAOA, MAP1A, MAP2K4, MAP3K13, MAP3K20, MAP3K4, MAP3K5, MAP3K7, MAP4K2, MAP4K4, MAP7D3, MAPT, MARCHF4, MARCHF5, MARCKS, MARF1, MARS1, MATR3, MB21D2, MBD5, MBOAT2, MBP, MCAT, MCF2L2, MCFD2, MCL1, MCOLN1, MCRIP1, MCU, MDFIC, MDM2, MDN1, ME2, MEAK7, MED11, MED13, MED8, MEI1, MEIS3, MET, METAP1, METTL4, METTL9, MEX3B, MFAP2, MFF, MFGE8, MGA, MGAT5, MICAL2, MICAL3, MID1, MID1IP1, MINPP1, MKRN1, MKRN2, MLEC, MLLT1, MLLT3, MLX, MMD, MMP1, MMP13, MMP15, MMP9, MMUT, MNAT1, MOB3A, MOCS3, MON1B, MOSPD2, MPC2, MRC2, MRPL17, MRPL32, MRPS15, MRPS6, MSANTD3-TMEFF1, MSMO1, MSN, MSRB3, MSX1, MT-CO1, MT-ND6, MT2A, MTCH2, MTCL1, MTDH, MTHFD1L, MTHFD2, MTHFR, MTMR11, MTO1, MTPN, MTRF1L, MTRFR, MTSS1, MTSS2, MTX2, MUC20, MUL1, MVD, MYBL2, MYC, MYCT1, MYEOV, MYL12A, MYL12B, MYL4, MYO10, MYO16, MYOF, MYOM2, NAA30, NABP1, NACC1, NAF1, NAMPT, NARF, NARS1, NAT10, NAV3, NBDY, NBL1, NBPF10, NBPF12, NBPF14, NBPF26, NBPF8, NCAPH2, NCBP2, NCKAP1L, NCOA3, NDE1, NDEL1, NDRG1, NDUFA12, NDUFB4, NDUFS4, NEDD4, NEK4, NEU3, NFKBIA, NFYC, NGRN, NHLRC2, NIP7, NIPAL3, NIPSNAP1, NLRC4, NLRP3, NME6, NOC3L, NOG, NOP14, NOP2, NOP58, NOP9, NOS1AP, NOS3, NOTCH2, NOTCH2NLA, NOTCH2NLB, NPC1, NQO2, NR2F2, NR4A2, NRBF2, NRIP1, NRIP3, NRP1, NRP2, NSD1, NSFL1C, NT5E, NTAQ1, NTMT1, NTNG2, NTPCR, NTSR1, NUCLEOLIN, NUDCD1, NUDT19, NUF2, NUP153, NUS1, NXF1, NXT1, OAF, OCIAD2, ODC1, ODF2, OGFR, OLAH, OLFML3, OPN3, OPTN, ORC3, ORMDL1, OSBP, OSBPL2, OSBPL6, OSBPL8, OSBPL9, OSCAR, OSGIN2, OSMR, OSTF1, OTUD1, OTUD3, OTUD7B, OXR1, OXSR1, PABPC4, PAFAH2, PAK1, PAK3, PALM2AKAP2, PAPPA2, PAPSS1, PAQR3, PAQR4, PAQR8, PARP2, PARS2, PBRM1, PC, PCDHGA12, PCGF6, PCK2, PCLO, PCNX2, PCOLCE2, PCYOX1L, PDE3A, PDE4DIP, PDE5A, PDIA6, PDK3, PDLIM4, PDZD11, PEA15, PEDS1, PELO, PES1, PFAS, PFN2, PGAP1, PGD, PGF, PGM1, PGM2, PGM3, PGPEP1, PHACTR1, PHC1, PHC2, PHF1, PHF21A, PHF23, PHF8, PHRF1, PIGU, PIGW, PINK1, PIP4K2A, PIP4P2, PISD, PITPNA, PITPNC1, PJA1, PKIG, PKMYT1, PLA2G4A, PLAGL2, PLAT, PLAU, PLAUR, PLCD1, PLEC, PLEKHH2, PLGRKT, PLK3, PLPP5, PLS3, PLXNA2, PLXNA3, PMAIP1, PMFBP1, PMM1, PMVK, POC1B, POC1B-GALNT4, PODXL, POFUT1, POFUT2, POGLUT2, POLA1, POLB, POLD4, POLR1A, POLR2A, POLR2G, POLR2K, POLR3D, POLR3H, POPDC2, POR, PPA2, PPAN, PPARD, PPID, PPIL3, PPM1D, PPM1G, PPP1CC, PPP1R10, PPP1R11, PPP1R15A, PPP1R21, PPP1R26, PPP1R3B, PPP2R1B, PPP2R2D, PPP2R5D, PPP4R1, PPP4R4, PPRC1, PRAF2, PRCC, PRDM4, PRDM8, PRDX5, PREP, PREX1, PRIM2, PRKAB2, PRKAG2, PRKAR2A, PRKCI, PRKRA, PRMT2IP, PRMT3, PRMT6, PRNP, PROS1, PRRC1, PRRX1, PRSS22, PRSS23, PRSS53, PSAP, PSAT1, PSD3, PSD4, PSEN2, PSMA1, PSMA5, PSMA6, PSMD2, PSME2, PTGES, PTGFR, PTGIR, PTHLH, PTK2, PTK7, PTPN1, PTPN7, PTPRS, PTPRU, PTPRZ1, PUM1, PURA, PWWP3A, PXK, PXN, PXYLP1, PYGB, QDPR, QPCTL, QSER1, QTGAL, QTMAN, R3HDM1, RAB11A, RAB2A, RAB2B, RAB31, RAB35, RAB39B, RAB3A, RAB3IP, RAB43, RAB4B, RAB5A, RAB5B, RAB6A, RAB7B, RABGGTB, RAC2, RAD1, RAI14, RALA, RALGPS2, RANBP2, RANBP9, RAP1GAP2, RAP2B, RAPGEF1, RAPGEF5, RAPGEF6, RARB, RARS2, RASA4, RASA4B, RASAL2, RASGRP3, RASSF8, RBAK, RBBP4, RBCK1, RBL1, RBM12, RBM12B, RBM25, RBPJ, RC3H1, RCC1, RCN1, RCN3, RDH11, RECQL, RELCH, RENBP, RESF1, RETREG3, REXO4, RFFL, RFLNB, RFTN1, RFX8, RGMB, RGPD5, RGPD6, RGS19, RGS4, RHBDD3, RHOB, RHOF, RHOT1, RHPN2, RIMBP3, RIN2, RINT1, RIOX2, RIPK2, RLF, RMND5B, RNASE4, RND1, RND3, RNF115, RNF149, RNF181, RNF20, RNF207, RNF213, RNF215, RNF43, RNGTT, RNPEP, RP1L1, RPA2, RPL22L1, RPL39L, RPL4, RPL7L1, RPLP0, RPN1, RPRD2, RPS11, RPS27, RPS29, RPS6KA3, RPS6KA4, RPTOR, RRAGC, RREB1, RRP12, RSAD1, RSL24D1, RTF2, RTN2, RTN3, RTN4, RTRAF, RUFY3, RUMY4, RUNX2, RUVBL1, S100A2, S100A6, S1PR2, SACK1G, SACS, SAFB, SAMD3, SAMD4A, SAMD9, SAMHD1, SARS1, SASH1, SAT1, SBF2, SBSN, SCAF8, SCARB2, SCD, SCLY, SCRN1, SCYL3, SEC13, SEC14L2, SEC22B, SEC23A, SEC24D, SEC31A, SEC61G, SEM1, SEMA4B, SEMA7A, SEPTIN10, SEPTIN6, SERGEF, SERINC2, SERPINA9, SERPINB10, SERPINB2, SERPINB7, SERPINE2, SERTAD1, SERTAD2, SESTD1, SETD1A, SETD1B, SETD2, SETMAR, SEZ6L2, SF3B4, SFN, SFPQ, SFR1, SGK1, SGSH, SH2B3, SH2D2A, SH2D5, SH3KBP1, SH3PXD2B, SH3RF1, SHC3, SIGIRR, SIGLEC15, SIGLEC9, SIPA1L1, SIRPB1, SKAP2, SLC14A1, SLC20A1, SLC22A1, SLC23A2, SLC25A1, SLC25A10, SLC25A13, SLC25A22, SLC25A26, SLC25A3, SLC25A37, SLC25A38, SLC25A40, SLC25A5, SLC26A11, SLC26A6, SLC29A1, SLC2A1, SLC30A1, SLC31A1, SLC35E1, SLC36A1, SLC36A4, SLC38A1, SLC38A12, SLC38A2, SLC38A7, SLC38A9, SLC39A10, SLC39A8, SLC39A9, SLC3A2, SLC41A1, SLC43A3, SLC44A1, SLC66A3, SLC7A11, SLC9A7, SLC9B2, SLCO1B3, SLF2, SLFN5, SLIT2, SLITRK6, SLTM, SMAD1, SMAD3, SMAP1, SMAP2, SMCO4, SMDT1, SMG8, SMIM14, SMIM3, SMYD2, SNAI2, SNAPC3, SNRPG, SNRPN, SNX30, SNX4, SOAT1, SON, SOWAHC, SOX1, SOX4, SPANXB1, SPECC1L, SPEN, SPHK2, SPICE1, SPNS1, SPOCD1, SPOCK1, SPP1, SPRY2, SPRY4, SPTSSA, SQLE, SRA1, SREBF2, SRGAP1, SRGAP2B, SRGAP2C, SRGN, SRP54, SRP72, SRPK1, SRPRA, SRPX, SRPX2, SRSF1, SRSF3, SRSF4, SRSF6, SS18L1, SSBP3, SSPN, ST3GAL4, STAM2, STARD13, STARD3, STARD3NL, STARD4, STARD9, STC2, STEAP2, STEAP3, STIM1, STIMATE, STK17A, STK24, STK38L, STK39, STMN3, STN1, STPG1, STRAP, STX10, STX12, STX16, STX1A, STX3, STXBP1, SUCLG2, SUDS3, SUGP1, SUN3, SUPT20H, SUPT3H, SUPT6H, SUPT7L, SWAP70, SYCE3, SYN1, SYNCRIP, SYNE1, SYNJ2, SYTL3, TAF4, TAF4B, TAF7, TAGLN3, TANK, TAOK3, TAPT1, TBC1D1, TBC1D10A, TBC1D2, TBC1D20, TBC1D4, TBC1D7, TBC1D8B, TBCD, TCAF1, TCF4, TCTN2, TECPR1, TEF, TENM3, TENT5B, TERT, TES, TET3, TEX10, TFAP2A, TFAP4, TFPI, TFPI2, TGFBR2, TGIF1, TGOLN2, TGS1, THRAP3, TICAM1, TIGD6, TIMM13, TIMP1, TINF2, TIPARP, TIPRL, TJP2, TM4SF19, TMC6, TMED3, TMED4, TMED7-TICAM2, TMED9, TMEM131L, TMEM135, TMEM156, TMEM165, TMEM167A, TMEM167B, TMEM18, TMEM185B, TMEM200A, TMEM214, TMEM219, TMEM230, TMEM250, TMEM39A, TMEM41A, TMEM41B, TMEM44, TMEM71, TMEM80, TMEM8B, TMEM9, TMLHE, TMTC2, TMX3, TNC, TNFAIP3, TNFAIP6, TNFRSF10B, TNFRSF10D, TNFRSF1A, TNFRSF6B, TNFRSF9, TNFSF8, TNFSF9, TNIP1, TNNT1, TOB1, TOM1L1, TOMM20, TONSL, TOX2, TP53BP2, TP53INP2, TPD52L2, TPGS2, TPM4, TPMT, TPT1, TRA2B, TRAK2, TRAPPC11, TRAPPC6B, TRIB3, TRIM21, TRIM45, TRIM54, TRIM63, TRIML2, TRIP11, TRMT2B, TRNT1, TSC22D1, TSEN2, TSG101, TSPAN10, TSPAN13, TSPAN14, TTC3, TTC39C, TTC9C, TTL, TTLL12, TTLL7, TUBE1, TWF2, TWIST1, TWNK, TXLNB, TXNDC12, TXNDC5, UAP1, UBAP2, UBASH3B, UBE2D1, UBE2F, UBE2I, UBE2J2, UBE2T, UBTF, UBXN4, UBXN8, UCHL3, UFL1, UFM1, UHRF1, UHRF2, UMAD1, UNC119, UPP1, UQCRC1, UQCRC2, URB1, USF1, USP11, USP21, USP25, USP31, USP40, USP42, USP48, USP53, USP54, UTP15, UTP20, UXS1, VAPB, VCL, VEGFA, VEGFC, VEPH1, VGF, VKORC1, VKORC1L1, VLDLR, VMA22, VMP1, VPS26B, VPS37A, VPS37B, VRK2, VWA8, WARS1, WASHC2C, WBP1, WDFY1, WDR1, WDR13, WDR3, WDR33, WDR35, WDR41, WDR43, WDR6, WDR62, WDR81, WDR82, WIPI1, WNT10B, WNT5B, WSB2, WTAP, WWC1, WWP2, WWTR1, XPOT, XRRA1, YIF1A, YIPF2, YIPF5, YME1L1, YTHDC1, YTHDF2, YWHAG, ZBTB14, ZBTB2, ZBTB38, ZBTB45, ZC3H12C, ZC3H6, ZC3H7A, ZC3H7B, ZCCHC14, ZCCHC17, ZCCHC8, ZDHHC13, ZDHHC24, ZFAND3, ZFHX3, ZFP36L2, ZFX, ZFY, ZFYVE26, ZHX1-C8orf76, ZIC2, ZKSCAN2, ZMAT2, ZMPSTE24, ZNF142, ZNF17, ZNF185, ZNF200, ZNF202, ZNF212, ZNF281, ZNF296, ZNF316, ZNF395, ZNF407, ZNF436, ZNF446, ZNF473, ZNF507, ZNF512B, ZNF526, ZNF532, ZNF543, ZNF546, ZNF550, ZNF557, ZNF574, ZNF622, ZNF623, ZNF638, ZNF672, ZNF696, ZNF699, ZNF707, ZNF747, ZNF75A, ZNF764, ZNF766, ZNF92, ZNFX1, ZNHIT2, ZNHIT6, ZNRF3, ZPR1, ZRANB1, ZSCAN5A, ZUP1, ZYX, ZZZ3

Column: NIHMS1912771-supplement-7.xlsx-D-Enh_vs_AA-all_DE-D-Enh_Aza_atRA_DE
Caption: enhancers were upregulated and downregulated, respectively, in AZA+atRA reprogrammed T-HEp3 (Figures 2F and S4F; **Table S6**)
Genes (173): ABHD17C, ABLIM3, ACOX2, ADAM15, ADAT3, ADM, AJUBA, ANKEF1, ANKRD10, AP1M2, APMAP, ARHGEF39, ARMC5, ARNT2, B3GALT6, BBS1, C1R, C8orf58, CACNA2D4, CAV1, CCND1, CDH4, CDK15, CDT1, CENPS, CHMP6, CHN1, CLBA1, CLN6, COL8A1, COQ9, CPLX1, CUL4B, CYB5D2, CYP26B1, CYREN, DDRGK1, DDX28, DDX31, DHCR7, DHFR, DHRS3, DNAAF5, DNAJC11, DPF3, E2F2, EI24, EXOSC6, EZH2, F3, FAM13B, FEM1A, FOXRED2, FUS, FXN, GALNT10, GINS2, GINS3, GLG1, GLRX, GOLGA1, GOLM1, GPAT3, GTF3C4, HIBADH, HOXC10, HPCAL1, HSP90AA1, ID1, IER5L, IFFO2, IFRD1, IFT22, IFT46, IGFBP6, IGFLR1, IRS1, KIF24, KRT15, KRT8, KRT80, LAMB3, LIF, LY6K, MAP3K9, MAT2A, MAVS, MBNL2, MCM2, MED22, MEPCE, MGME1, MOK, MRM2, MRPL1, MRTO4, MT1E, MYO18A, NBPF1, NECTIN1, NF2, NMT2, NOL4L, NOP56, NPTXR, NQO1, NR2F1, ORAI2, OSBPL7, PCNT, PDPR, PDRG1, PFKFB4, PIEZO1, PINX1, PLA2G15, PLS1, PMEPA1, PNPLA3, POLR2C, POLR2L, POP1, PPIF, PSKH1, PSMB10, PSPC1, PYCR3, RAB36, RASGRF1, RIDA, RIPK1, RPUSD1, RRS1, S100A10, S1PR1, SERPINB1, SFXN2, SLC11A2, SLC19A1, SLC37A4, SLC4A2, SMC1A, SMIM10L1, SNAPC1, SNRNP25, SRSF2, STRA6, SURF6, TACO1, TFDP1, THAP12, TIGD5, TIMP2, TLR3, TMEM201, TRIM25, TRIM56, TSC22D2, TUBB4B, UAP1L1, UBXN11, URGCP, UTP14A, VPS18, WDR73, WDR90, ZC3H4, ZCCHC24, ZFP41, ZNF319, ZNF324, ZNF629, ZNF778

Column: NIHMS1912771-supplement-7.xlsx-D-HEp-Enh_vs_AA_NR2F1-ind_Up-D-Enh
Caption: enhancers were upregulated and downregulated, respectively, in AZA+atRA reprogrammed T-HEp3 (Figures 2F and S4F; **Table S6**)
Genes (837): AAAS, ABCB9, ABCD1, ABHD17B, ABHD17C, ABLIM3, ACD, ACO1, ACOX2, ACP6, ACSF3, ADAMTS12, ADAMTSL1, ADAT1, ADAT3, ADCK2, ADGRE5, ADM, ADPGK, AGK, AHDC1, AHRR, AJM1, AJUBA, AK1, AKAP1, ALDH1B1, ALDH3B1, ALG1, ALG10B, ALG14, AMACR, ANAPC15, ANAPC2, ANKEF1, ANKMY2, ANKRD1, ANKRD10, ANKRD26, ANKRD33B, ANKRD46, ANKS3, ANP32B, ANTKMT, ANTXR1, AOPEP, AP1B1, AP1M2, AP4M1, AP5S1, AP5Z1, APOLD1, APRT, ARFGEF3, ARHGEF17, ARHGEF39, ARL2BP, ARMC5, ARMC7, ARNT2, ASAH2B, ASAP3, ASB8, ASCC2, ASL, ATMIN, ATP5MC1, ATP5MC2, ATP5ME, ATP5MF, ATP5MG, ATP6V0D1, ATPAF2, AVEN, B3GALT6, B3GLCT, B3GNT5, BAIAP2, BAZ1B, BBS1, BCAR1, BCL9L, BICD1, BMP4, BOK, BRD3OS, BRIP1, BRMS1, BRPF3, BZW2, C11orf71, C19orf47, C1R, C1S, C1orf159, C21orf58, C2CD2L, C8orf58, CA9, CARD10, CARD19, CASP2, CAST, CASTOR1, CATSPER1, CAV1, CAVIN1, CBFB, CCDC152, CCDC157, CCDC32, CCDC9B, CCND1, CD58, CDC25A, CDC26, CDC45, CDCA3, CDH24, CDK10, CDK15, CDK20, CDKN1B, CDKN2C, CDT1, CENATAC, CENPN, CENPS, CENPT, CEP78, CEP89, CES2, CFAP119, CFAP410, CFAP68, CFDP1, CFH, CHAC2, CHD4, CHKA, CHMP6, CHST12, CILK1, CKLF, CLBA1, CLCF1, CLDN15, CLN6, CLSTN3, CLTCL1, CMC2, CNDP2, COBLL1, COL16A1, COL4A1, COL4A2, COL5A1, COL7A1, COL8A1, COMMD7, COMTD1, COPRS, COQ7, COQ9, COTL1, COX14, COX19, COX4I1, COX7B, CPLX1, CPSF4, CREB3, CREB3L1, CREBZF, CRTC1, CSK, CSKMT, CTCF, CTDSPL, CTNNAL1, CTU2, CXADR, CXXC5, CYB561A3, CYB561D1, CYB5B, CYB5D2, CYREN, DAB2IP, DAGLA, DCAF12, DCTN3, DDRGK1, DDX28, DDX31, DDX47, DDX51, DEF8, DENND1A, DERPC, DHFR, DHODH, DIS3L, DISP1, DISP2, DNAAF3, DNAAF5, DNAJC11, DNAJC2, DNAJC22, DNAJC25, DNAL1, DNLZ, DPF1, DPF3, DPH7, DRC8, DTNBP1, DUT, DYNC1LI2, DYNLT2B, DYRK1B, E2F2, E2F4, EDC4, EDF1, EDIL3, EEF1AKMT1, EHD1, EI24, EID2B, EIF1AD, EIF3B, EIF5, ELAC1, ELF4, EMC8, EME1, EME2, EMP3, ENC1, ENKD1, EOLA1, EPHA2, EPHB6, EPHX1, EVI2B, EXOG, EXOSC3, EXOSC6, F12, F3, FABP5, FADS2, FADS3, FAM13B, FAM171A1, FAM20C, FAM219B, FAM222A, FAM3C, FANCA, FANCC, FAS, FAT4, FBXL14, FBXL15, FBXL17, FBXO43, FBXW5, FEM1A, FEN1, FGFRL1, FIZ1, FLG, FLNC, FNTB, FOXC1, FOXM1, FOXRED2, FTSJ1, FUS, FXN, GADD45B, GAPDH, GAREM1, GARRE1, GATD3, GBA1, GBA2, GET4, GFER, GFOD2, GINS2, GINS3, GINS4, GKAP1, GLYR1, GMNN, GNB3, GOLGA1, GPD2, GPM6A, GSE1, GSTCD, GTF2IRD2B, GTF3C4, GUSB, GVQW3, H2AJ, H2AX, HAUS5, HIKESHI, HILPDA, HIRA, HKDC1, HMGN2, HMGXB3, HOXB6, HOXD3, HSBP1, HSP90AA1, HSPA1B, HSPG2, HYLS1, IFIT1, IFITM2, IFT22, IFT46, IGFLR1, IKBKE, IL17RC, IL18BP, IL4R, INAFM2, INF2, ING3, INPP5E, INPP5J, INTS13, INTS14, INTS5, IPPK, IQCN, IRAK1, IRF1, IRS1, ITFG2, ITGA3, ITGB3BP, JADE2, JMJD8, JRK, KANK2, KARS1, KCTD11, KEAP1, KIAA2013, KIF24, KLF4, KLHDC4, KMT5C, KNSTRN, KRABD4, KRT18, KRT7, KRT80, LACTB, LAMB3, LBHD1, LBX2, LCAT, LCTL, LDLRAP1, LEF1, LETM2, LFNG, LIFR, LIMK2, LINS1, LMNB1, LOXL1, LRPAP1, LRRC59, LSM5, LSR, LTBR, LUC7L, LY6K, LYAR, LYSMD4, MAGEB17, MAGEF1, MAGOHB, MAMDC4, MAP3K1, MAP3K14, MAT2A, MATCAP1, MAVS, MBD3, MBLAC2, MBTPS1, MC1R, MCC, MCCC2, MCM2, MCM7, MCRIP2, MCRS1, MCTS1, MED22, MELK, MELTF, MEPCE, MESD, METTL26, MFAP3L, MGAT5B, MGME1, MICA, MICB, MICOS10, MIEF2, MIF, MKKS, MKNK2, MLF2, MMAB, MOB3C, MOK, MRM2, MRPL1, MRPL11, MRPL16, MRPL20, MRPL27, MRPL38, MRPL40, MRPL41, MRPL51, MRPL52, MRPL57, MRPL58, MRPS2, MRPS22, MRPS33, MRPS34, MRRF, MRTO4, MT1E, MT1X, MTFP1, MTHFS, MVK, MYBL1, MYO18A, MYO5B, MYORG, MZF1, NAA16, NAA35, NAA40, NACC2, NAE1, NANS, NAV2, NBPF1, NCBP2AS2, NDOR1, NDUFA8, NDUFAF8, NDUFB10, NDUFB2, NDUFC1, NDUFV3, NEK6, NF2, NFATC3, NFIX, NHERF1, NHERF2, NLRX1, NNMT, NOL8, NOMO3, NOP56, NQO1, NR2F1, NR6A1, NRGN, NSMF, NT5C, NUBP1, OAS3, OBSL1, OIP5, OLFML2B, ORAI2, ORAI3, PALLD, PALS1, PARD6A, PARP16, PARP6, PAXX, PCGF5, PCLAF, PCNA, PCNT, PDCD7, PDE2A, PDGFA, PDK2, PDPR, PDRG1, PDSS1, PEX12, PGBD1, PGP, PGRMC1, PHAF1, PHF19, PHLDA2, PHLPP2, PHPT1, PIERCE1, PIEZO1, PILRB, PIR, PKM, PKP3, PLA2G15, PLEKHG4, PLEKHN1, PLK2, PLOD1, PLOD3, PLP2, PLXNB3, PMPCA, PNPO, POLD2, POLE3, POLR2J, POLR2L, POLR3B, POM121C, POP1, POP4, PORCN, POU3F2, PPARG, PPCDC, PPIA, PPIF, PPIP5K1, PRAG1, PRICKLE1, PRKAR1B, PRKCA, PRMT7, PRPF4, PRR7, PSKH1, PSMB10, PSMD5, PSPC1, PSRC1, PTCH1, PTGES2, PTPMT1, PTS, PTTG1IP, PYCR3, QSOX2, RAB36, RABIF, RABL6, RAD23B, RAD51C, RANBP10, RASGRF1, RASSF4, RASSF5, RBM14, RBM3, RCC1L, RDH13, REX1BD, RFWD3, RFX7, RGP1, RGS20, RHOBTB3, RIPK1, RMDN3, RMI1, RNASEH2B, RNASEH2C, RNF166, RNF8, RPA3, RPGRIP1L, RPL13, RPL35, RPL7A, RPP25L, RPP40, RPS27L, RPS6KA1, RPS6KB1, RPS6KB2, RPUSD1, RPUSD2, RRBP1, RRP15, RRS1, RTL8C, RXRA, SAPCD2, SCAI, SCCPDH, SCRIB, SDSL, SEC11A, SEC14L1, SEMA3B, SEMA6B, SENP1, SEPTIN9, SERPINA1, SERPINB6, SETD9, SFXN2, SH3RF2, SH3TC2, SHB, SHMT1, SIGMAR1, SIVA1, SIX1, SKA2, SLC16A5, SLC19A1, SLC25A15, SLC25A42, SLC2A11, SLC35E4, SLC37A2, SLC37A4, SLC38A10, SLC39A3, SLC4A2, SLC61A1, SLC7A6, SLC9A3, SLX4IP, SMAGP, SMARCB1, SMC1A, SNAPC1, SNAPC4, SNRNP25, SNX5, SOX9, SPA17, SPACA9, SPAG1, SPAG4, SPATA33, SPIN1, SPIRE2, SPOP, SREBF1, SRSF2, STEEP1, STK36, STK38, STRBP, STS, STX18, SUGP2, SULT1A3, SURF2, SURF6, SUV39H1, SYDE1, SYNPO, SYT1, SYTL2, TACO1, TAF1C, TARBP2, TARS1, TBC1D24, TBC1D3D, TCF25, TCHP, TELO2, TFAM, TFDP1, TGFB2, TGM2, THAP10, THAP12, THAP7, THBS1, TICRR, TIGD1, TIGD5, TIMM8B, TIPIN, TK2, TKFC, TKT, TLCD4, TLE1, TLE4, TLR3, TMEM106C, TMEM129, TMEM185A, TMEM192, TMEM201, TMEM203, TMEM208, TMEM218, TMEM63A, TMEM65, TNS2, TNS3, TOM1L2, TOMM40, TOR2A, TOR4A, TPI1, TPM1, TPRN, TRA2A, TRAF1, TRAF2, TRAPPC2L, TREX1, TRIB2, TRIM25, TRIM56, TRIOBP, TRMO, TRMT61A, TSC22D2, TSLIG3C, TSPOAP1, TST, TTC12, TUBB3, TUBB4B, TUG1, TXN, TXNL4B, TXNRD2, TZMP1, UACA, UAP1L1, UBAC1, UBE2E3, UBXN11, UNC13D, UNC93B1, UNG, UPF3B, UQCC2, UQCC3, UQCC4, UQCR10, UQCRQ, URGCP, USP10, USP38, USP5, UTP14A, UTP4, VAMP1, VAV2, VDR, VPS18, WDR5, WDR73, WDR76, WDR90, XPA, XRCC3, YARS2, YDJC, YY2, ZBED3, ZBED8, ZBTB20, ZBTB26, ZBTB34, ZC3H18, ZC3H4, ZDHHC7, ZFP41, ZGRF1, ZMIZ1, ZMYND19, ZNF114, ZNF175, ZNF180, ZNF189, ZNF248, ZNF276, ZNF30, ZNF319, ZNF324, ZNF365, ZNF384, ZNF391, ZNF480, ZNF500, ZNF544, ZNF580, ZNF599, ZNF618, ZNF629, ZNF703, ZNF768, ZNF771, ZNF778, ZNF787, ZNF789, ZNG1F, ZNRF1, ZSCAN20, ZSCAN31, ZSCAN9
